Source: Rummagene, which extracts columns of genes from supplementary tables. Genes are given as human symbols even where the study used another organism, and not in the table's order.

Genes (7): C9, CFI, CORIN, LRP4, LRP5, TMPRSS3, TMPRSS6
Column: 13024_2025_907_MOESM2_ESM.pdf-17-Unnamed_0

Genes (6): DCC, IGF1R, INSR, L1CAM, TEK, TNC
Column: 13024_2025_907_MOESM2_ESM.pdf-28-TNXB

Genes (13): CDON, COL12A1, COL6A3, CRLF1, EPHB4, IL21R, IL2RG, IL31RA, ITGB4, LEPR, PRLR, ROBO4, SPEG
Column: 13024_2025_907_MOESM2_ESM.pdf-32-ROBO3

Genes (10): ANOS1, CSF3R, GHR, IFNGR2, IL12RB1, IL7R, MPL, MYBPC3, NPHS1, OSMR
Column: 13024_2025_907_MOESM2_ESM.pdf-37-IL11RA

Paper: PMC12667055
